Paper: PMC3123298
Source: Rummagene, which extracts columns of genes from supplementary tables. Genes are given as human symbols even where the study used another organism, and not in the table's order.

Column: pone.0021203.s002.docx-0-Unnamed_0
Caption: in response to securinine treatment (24 hours) as compared to vehicle treated cells (see **Figure S2**)  Transcription-related genes exhibiting a 2.5 fold or greater change in expression after securinine treatment. (DOCX)  Click here for additional data file
Genes (103): SP100, CARHSP1, TRPS1, JUN, ELL2, ZBTB46, RFX2, ETV5, NAB1, PBX3, NCOA1, ZNF217, IRF9, FOXO4, NFATC1, BATF, RYBP, CTNNB1, IRF1, ZFP36L1, ZNF641, ETS2, MSC, SOX13, IRF7, ENPP2, CRK, NFIL3, SP140, ID2, AFF4, DDIT3, HIVEP1, BCL3, PPARD, VDR, BAZ2B, TFE3, SERTAD1, HELZ2, SKIL, EGR2, PIR, TAF13, TLE3, TFAP2A, HIF1A, MAFB, POU2F2, IFI16, ZSCAN18, ZNF319, NFKB2, ZBTB7B, ETS1, KLF6, KLF10, MXD1, ZNF230, RUNX3, CASZ1, RRAGC, HBP1, NFKBIE, CD86, KAT2B, RXRA, FOS, TSC22D2, PRDM1, SOD2, STAT5A, STAT3, TSC22D3, NOTCH1, ZNF20, BHLHE40, FMNL2, PPARG, OLIG1, MTF1, HIPK2, BTG2, BMAL1, CEBPD, BCL6, SMAD7, NCOA3, EGR1, PCGF2, ZFHX3, E2F7, LITAF, SQSTM1, MSRB2, E2F2, RELB, KMT2C, CEBPB, MEX3B, ZBTB47, GAS7, PHTF1

Column: pone.0021203.s002.docx-0-Unnamed_3
Genes (52): MCM6, BCL11A, CITED4, ISL2, MCM3, HMGN5, POLR1B, NFIA, EBF3, ZNF343, TCEAL1, TONSL, GATA2, SOX12, KLF11, ZNF485, APEX1, BRCA2, AFF3, ZHX3, POLR3B, ZNF519, RUVBL1, WT1, TFAP4, PMS1, MYB, MCM2, MYC, HLTF, HMGB1, IRF8, ZNF658, POLR1F, MYBBP1A, ZSCAN31, DEAF1, PTMA, RUVBL2, SIX4, ZNF714, NOCT, EAF2, TGIF2, ZFP1, TCEA3, DACH1, NAT14, ZNF589, TRIP13, PEG3, POLR2K
